Paper: PMC8110798
Gene lists read by software from the paper's tables and supplementary files (Rummagene). Names were converted to human gene symbols, whatever the organism studied; row order is not kept.

Column: 41467_2021_22338_MOESM3_ESM.xlsx-ST2-ALP-discovery-Unnamed_10
Caption: Supplementary Data
Genes (348): YKT6, RNF212B, IRF5, NWD2, BCL7B, DLX5, REEP3, ERN1, FAM47E, HPN, ACVR1C, CYP20A1, IFITM2, NUP160, GSTA1, ABHD12, PPP1R37, ATXN3, EDEM2, NBPF3, SLC33A1, CLEC10A, SLC39A4, CTAGE9, MYO1B, VWA8, FAM227A, RALGAPA1, WIPI1, RHPN2, TLK1, NEDD4L, RIC1, CDC42, ZNF800, ITIH4, CYP24A1, NUAK1, ITPA, ACOXL, ZNF90, CATSPER2, SULT2A1, PYGB, MMP9, DTNBP1, AHR, DENND2B, SIGLEC9, KIF1C, FAM117A, APOB, MSL2, CPT1A, TXNL4B, SMAD7, IL38, PPL, TRIM2, MAFF, GPER1, MRPL4, LY96, RGS6, OSGIN1, IL17REL, ATG12, ALDOB, TAOK1, PEPD, CEP112, FLI1, APOE, STRA8, LCLAT1, SEC16B, CCDC126, FHIP2A, DLG4, SACK1E, PPIF, COLEC11, TNFRSF11B, FCHO2, UBE2E3, LIPG, DNAJB4, ARHGAP10, GPRC5C, SSBP3, SOX6, NFATC1, IFI30, SLC12A5, EDEM1, ATXN2, TET2, SS18L1, RIN3, DCBLD2, SEPTIN2, CES1, APOL6, SNX5, CYP19A1, IL11RA, GADD45A, ST3GAL4, AHNAK, CACUL1, SENP7, SLF2, PLEKHM1, GCKR, SLC1A3, ADAMTSL3, USP43, GUSB, TMC4, BCAM, SLC30A5, L3MBTL4, PEX10, ARHGAP25, TMPRSS11E, HNRNPR, CPS1, SEM1, PGAP4, MAN1A2, MAFB, FUBP3, PELO, CHEK2, U2SURP, ABCA6, C1QB, FABP1, MFHAS1, LEPR, ANKS3, NCKIPSD, HNRNPD, NYNRIN, ZNRF3, ASGR1, NR1H3, S1PR2, NRSN1, DDRGK1, NSUN5, PKD2, ELF1, CALCOCO2, CSRNP3, GSDMA, SURF4, NEK6, PSMG1, FADS1, COG4, HECTD1, TUBGCP4, DCAF12, ZFP28, GPS2, ADAMTS2, ACACB, RBL2, EVI5, PLEKHH2, ADH4, WWP2, DPEP1, PMFBP1, MBOAT7, BAIAP2L1, PROX1, AQP9, GOLGB1, GSN, GRM8, DNAJC12, CLDN14, MAF, FUT6, MLXIPL, MCFD2, ZNF366, NLRP3, JMJD1C, ACADVL, CYBRD1, NR1H4, ELOVL6, EIF5A, LPL, GNAZ, METTL16, RUNX1, MIA, SBK1, DNAJC13, TNFRSF11A, FBXL2, TMEM263, DEFB121, FUT2, GBGT1, KANSL1, MIMS1, C4orf36, CYP2A7, MAP4, GCC2, GATC, ITPR2, TRIM5, PRR14L, B4GALNT3, PRMT6, NAT2, GABARAP, TJP3, SRRT, RNF40, ABCB11, GLIS2, UGT2B7, CDYL2, DR1, ZDHHC18, MIEF1, ZNF827, GLI3, APOL3, TRIM41, FCGRT, YAP1, CCDC170, TM6SF2, AP3B1, ABCA1, RSBN1, CALD1, ASGR2, RAB29, ZNF644, MOGAT2, NCOA2, PKD2L1, CYP2C19, CTCFL, CREB3L2, IL6R, ZC3H4, GIP, TMEM167B, ZHX3, CCR9, TRIB1, TMEM106B, SEMA4B, TRAF7, EDEM3, ZFPM1, TMEM176B, CNOT1, FCGR2B, RPS6KA5, SUGP1, SNN, KLHL17, LIPA, LARP1B, PPARA, ALPK2, PRR14, GSK3B, CYP2A6, GPR22, TNKS2, ARSG, SP7, MFGE8, PCYOX1, HDHD5, SERTAD2, LRBA, PGAP3, GRIK5, SERPINA1, SLC9B1, SPTBN1, ZNF404, RREB1, ONECUT2, AKR1C4, KIF16B, NOLC1, SLC30A10, L3MBTL3, PPP1R21, WDR81, MYO3A, LIPC, MGAT5, TCP11, TCTN2, MYLK4, TAT, KLF12, DHX38, B3GAT1, DDX28, HIVEP3, SURF6, JAK1, FERRY3, PPARG, UBASH3B, PNKD, WAC, INPP5E, GDF15, ADAMTSL1, PTCH1, WBP1L, GPLD1, BIRC6, GPX4, DPYSL5, GPAM, INHBC, EXOC3L4, RIPOR2, EBF1, HSPA4, ATF7IP, FGFRL1, ABO, MRPL28, HCK, TGIF1, SLC22A1, DLG5, HNF1A, TGDS

Column: 41467_2021_22338_MOESM3_ESM.xlsx-ST3-ALT-discovery-Unnamed_10
Caption: Supplementary Data
Genes (199): ARHGEF28, TARS2, TM6SF2, VEGFA, CAMK2G, CYP2A6, TRIM5, FAM222B, MAFB, ATP8B1, AHNAK, OR4C12, NDRG4, TOR1B, LEPR, MFHAS1, CASP10, FCSK, L3MBTL3, MAST3, PXMP4, MEF2D, A1CF, ANO5, EFNA5, RAC1, SLC33A1, KRAS, FRMD8, HKDC1, NYNRIN, ETV6, AGBL2, ACTG1, GK5, KLF10, TNPO1, CFH, HPR, PLA2G12B, DMRTA2, GSTM1, PIK3R1, FTO, SOX7, PNPLA3, TMPRSS11E, SHROOM3, ARID1A, PMFBP1, MAPK10, TBL2, AHCY, ITPR2, NEDD4L, MBNL1, COBLL1, INSR, ZGPAT, STARD10, NINJ1, SPINT2, SLC12A8, EYA1, POM121C, S1PR2, GPAM, TNFRSF10B, TENM4, CHEK2, CKM, KLRC2, HNF1B, ABHD12, NRIP1, ABCB1, USP35, MMP15, CFL2, SLX4IP, FNBP1L, CD276, CHRNE, NDUFAF6, ZNF827, PEPD, P2RX7, L2HGDH, CYP4F2, VEGFB, SLCO1B3, SH2B3, EFHD1, PTTG1IP, DMTN, MPHOSPH9, MAP1S, FOXN2, PDS5B, APOE, SLC2A4, ALDH1L1, NIPSNAP2, APOH, PKN2, PIK3AP1, SLC30A10, PLEKHA3, KCNJ2, CDK6, MSL2, ZNF90, NLRP3, RREB1, PTEN, USP3, EPB41L4B, GSS, GNMT, CNOT1, MET, EFNA1, ENTPD7, RPS26, SKI, LIPA, MLH1, BPTF, ABCG8, LRRC8E, RPL21, CDH6, SRP14, SOX6, HMBS, IFT80, DYNLRB2, SPTLC3, PTGES3, HSPA4, SERPINA1, MSRA, CKB, FCGR2C, ARHGEF19, SMCO4, NINL, ERLIN1, DCAF5, ANPEP, EYA2, PANX1, BRWD1, ABO, GPT, RSPO3, MLIP, ADAMTS7, JARID2, E2F3, TRIB1, MAFF, TJP3, THBS1, APOL3, FBXL17, DEF6, PPARG, ITGA1, LIPC, DNASE1, DCAF12, ETV5, HHIP, SUGP1, IL32, PRUNE1, TMC4, STAG1, TMEM147, ATF1, SEPTIN9, MYCT1, OTUD7B, DLG5, ZBTB7C, MTTP, SNX5, FRAT1, SLC2A2, PHOSPHO2-KLHL23, GSTT2B, HGFAC, BCL2, CYFIP2, AKNA, DHRS9, RORA, OSGIN1

Column: 41467_2021_22338_MOESM3_ESM.xlsx-ST4-GGT-discovery-Unnamed_10
Caption: Supplementary Data
Genes (281): SEPTIN9, PGAP6, S1PR2, FRAT2, DCAF4, CYP2W1, UNK, MYCT1, HNF4G, DHRS9, CNKSR3, CELF1, TNPO1, EHF, FAM227B, AKR1A1, CCND1, RPL31, PEPD, PKN2, SLC9A4, KRAS, RASSF5, SLC16A12, SPINT2, AHNAK, HSPA12B, IKZF3, ZGPAT, ITGA1, RORC, METAP2, DNAJC16, L3MBTL3, TP53BP2, MARVELD3, ANK3, FCGRT, SSH1, GALNT3, EPHA1, TRIB1, KLHDC7A, CTXND2, TM4SF4, ATP8B1, RBMS3, GSTT4, CD276, MLXIPL, CDH6, ELF1, EFHD1, FAM53B, CYFIP2, EPM2AIP1, BIRC6, TNFSF14, COA8, CABIN1, NEDD4L, PTPN3, ZBTB7C, ZNF747, HAX1, ILRUN, SEC16B, PARD3, FLACC1, SIPA1L3, MAPRE3, USP3, EVA1C, ABCC2, GCK, STAG1, NAT2, NR2E3, CHEK2, HMGB1, ELP6, ATP5MC1, PRMT6, COX6A1, LACTBL1, MYO1B, ABO, H1-0, DMTN, NR1I2, FCRLA, PIK3R1, SH3YL1, BCL2, ZNF827, NFKBIB, NTSR1, PPP2R3A, NECTIN2, EFNA5, C3, CCDC97, GGT1, ICAM1, ADAMTS1, ST3GAL4, NFIB, NRBF2, EFNA1, COPS2, GLIS3, UBE2L3, DLG5, THBS1, MPRIP, SEMA6D, MYLK, COBLL1, UBASH3B, GYS2, TAL1, PMFBP1, TENM2, ARHGEF19, MARCHF8, DDRGK1, DAP3, SBF1, SDC1, PIK3AP1, NBEAL2, HEMK2, SBNO1, SLC39A8, HGFAC, LIN7A, GOSR1, DYNLRB2, BICRA, ADGRL2, TMEM98, MMP15, MSH6, PRPF3, LRRC75B, FCHO1, BCL2L11, MET, SENP8, RSPO3, SOX17, CEBPG, NUAK1, BICC1, ARAP2, SLC2A4RG, TMPRSS2, A1CF, PROX1, IQGAP2, PTEN, RIC1, CUX2, SALL1, NLRC3, PIK3R3, PIWIL3, THADA, ZMIZ2, PBRM1, CEPT1, LAG3, TENM4, UBR1, KALRN, FST, MTA3, ACTG1, IFT80, NF1, LIPC, EXOC3L4, SLBP, KMT2A, FOXN2, BPTF, TTC34, ZFHX3, SLCO1B3, CAMK2G, SERTAD2, ASAP3, CATSPER2, CYP26A1, PACS1, TOP1, HNF1B, CYP7A1, PROSER2, SLC22A1, ETV3L, AAMP, TP53INP1, GUCD1, SOX7, BHMT, CNOT4, MCC, RREB1, EHBP1, CALD1, KLF5, SRP14, KDF1, PARVB, POM121C, GCKR, MLXIP, SIGLEC1, RORA, COLEC11, HSPA4, MGAT1, CYTH1, CREB5, ENAH, ADAM30, HHIP, PGCKA1, CYP2C18, APOE, TBX3, FAF1, FGFR2, EVA1A, SEMA4B, PKN3, DNMT3B, FPR3, RWDD2B, RHPN2, CENPW, TRPM7, FGF1, COLEC10, DSCAM, ACE, UGT2B15, SERPINA1, KLF15, SGSM1, GTF2E2, SLF2, EXD2, JOSD1, OR9Q1, TCF12, IQCN, SLC2A2, PALM3, POC1B-GALNT4, CYP19A1, ANXA3, MYZAP, PTTG1IP, NR1H4, LITAF, ADH1B, COL4A1, RASIP1, PIP4K2B, SKI, YES1, FAM241A, GALNT6, KRT8, CDK18, FUT6, CDK6, ARHGEF15, PPARG

Column: 41467_2021_22338_MOESM3_ESM.xlsx-ST5-ALP-replicated-Unnamed_3
Caption: Supplementary Data
Genes (236): STRA8, FABP1, NEDD4L, DLG4, SERPINA1, NAT2, ATG12, CALCOCO2, GUSB, U2SURP, GIP, INPP5E, ABCA1, MMP9, ARHGAP25, PPP1R21, MAF, AQP9, DNAJB4, RBL2, TRAF7, CYP20A1, NRSN1, YKT6, COG4, HSPA4, CDYL2, PMFBP1, GPR22, CATSPER2, ATF7IP, DLX5, ITIH4, FCHO2, PNKD, DNAJC12, EDEM1, GPS2, ZFPM1, ELF1, SNN, TMEM106B, RALGAPA1, TMC4, MRPL4, TMEM263, RREB1, PROX1, ACACB, HNF1A, MFGE8, ZNF827, CPS1, GPX4, NCOA2, ASGR2, CLEC10A, GRIK5, PKD2L1, UBASH3B, TRIM2, HCK, EDEM2, SLC39A4, TMPRSS11E, PCYOX1, BCAM, CYP2A7, SSBP3, LCLAT1, DLG5, RIPOR2, MAP4, HPN, GCC2, GATC, SACK1E, JAK1, GSK3B, FADS1, KANSL1, WDR81, PEX10, GLI3, TNKS2, TCTN2, HNRNPD, PGAP4, SLC9B1, SPTBN1, EIF5A, FERRY3, ERN1, RAB29, GLIS2, ALDOB, ARHGAP10, ADAMTSL1, NWD2, PLEKHM1, PPARG, CREB3L2, IL6R, ADH4, TUBGCP4, SLF2, FHIP2A, SP7, ATXN2, GPRC5C, ZNF644, DEFB121, BCL7B, ACVR1C, EDEM3, GPAM, ELOVL6, FUT6, TMEM167B, WWP2, GDF15, DNAJC13, MSL2, SERTAD2, RPS6KA5, AHNAK, USP43, WAC, ZNF90, ONECUT2, SLC30A5, EXOC3L4, MLXIPL, MYO1B, IL17REL, ST3GAL4, ALPK2, KLHL17, MBOAT7, TRIB1, SEPTIN2, MOGAT2, WIPI1, RHPN2, RGS6, NOLC1, PTCH1, IRF5, UBE2E3, MAFB, MIMS1, DR1, UGT2B7, CYP2C19, SENP7, TNFRSF11B, SLC1A3, PPL, CYP19A1, MIEF1, COLEC11, GSDMA, TLK1, S1PR2, GABARAP, APOE, IFITM2, APOL3, MFHAS1, SEMA4B, CALD1, DPEP1, TCP11, CTAGE9, TGDS, SEC16B, CCR9, TET2, OSGIN1, SS18L1, CDC42, WBP1L, ZNRF3, NSUN5, DENND2B, GCKR, TRIM5, PELO, TGIF1, KLF12, ASGR1, B4GALNT3, PPARA, SULT2A1, SRRT, YAP1, SLC12A5, LY96, LARP1B, LIPC, ABO, CTCFL, FBXL2, JMJD1C, AKR1C4, AP3B1, MGAT5, FUT2, B3GAT1, REEP3, GOLGB1, DTNBP1, NBPF3, PYGB, ZDHHC18, BAIAP2L1, CHEK2, MIA, SEM1, PPP1R37, NUP160, PPIF, ZNF366, FAM227A, SLC22A1, ABCA6, PGAP3, EBF1, LRBA, FAM47E, NFATC1, DCBLD2, ZFP28, TRIM41, L3MBTL3, ADAMTS2

Column: 41467_2021_22338_MOESM3_ESM.xlsx-ST6-ALT-replicated-Unnamed_3
Caption: Supplementary Data
Genes (127): EYA2, MFHAS1, MYCT1, NDUFAF6, TOR1B, NINJ1, ITPR2, MLIP, PMFBP1, LEPR, PANX1, ARHGEF19, SHROOM3, PKN2, BRWD1, SMCO4, L3MBTL3, TM6SF2, PNPLA3, PPARG, MSRA, APOE, SLC2A2, ITGA1, CYP2A6, EFHD1, OTUD7B, GSS, MAPK10, STARD10, STAG1, PDS5B, NEDD4L, AHCY, ABCB1, KLF10, FCGR2C, ATF1, ENTPD7, S1PR2, NIPSNAP2, SERPINA1, FRMD8, CFH, PTGES3, IL32, EFNA1, SPTLC3, SOX6, TMEM147, NLRP3, ANPEP, FTO, DCAF12, ABCG8, TARS2, MAFB, SLCO1B3, GSTM1, COBLL1, APOH, PIK3AP1, ADAMTS7, MLH1, ATP8B1, PRUNE1, DHRS9, ERLIN1, KCNJ2, SOX7, CYFIP2, INSR, DLG5, MAST3, USP35, AHNAK, KLRC2, PEPD, CDK6, DMRTA2, CNOT1, SKI, HPR, FOXN2, ZNF827, NYNRIN, APOL3, ANO5, CFL2, CHEK2, E2F3, TRIB1, AGBL2, THBS1, EPB41L4B, SNX5, GPAM, OSGIN1, FNBP1L, ACTG1, MBNL1, IFT80, SLC2A4, ETV6, ETV5, L2HGDH, DMTN, CD276, ALDH1L1, PIK3R1, MAFF, FRAT1, SH2B3, PTEN, VEGFA, MTTP, SRP14, MSL2, POM121C, SLC33A1, TRIM5, RORA, NDRG4, RPS26, ABO, PTTG1IP, AKNA

Column: 41467_2021_22338_MOESM3_ESM.xlsx-ST7-GGT-replicated-Unnamed_3
Caption: Supplementary Data
Genes (161): NRBF2, RASIP1, DNAJC16, AHNAK, CATSPER2, AAMP, LIPC, CDH6, HEMK2, RWDD2B, SOX7, TMPRSS2, GSTT4, TENM2, ACTG1, MYO1B, UGT2B15, HSPA12B, COL4A1, UBR1, RORC, METAP2, MMP15, EFHD1, TNPO1, LITAF, PPP2R3A, SEC16B, GCKR, COLEC10, MYCT1, SLBP, CNKSR3, ZMIZ2, S1PR2, PKN3, HNF1B, CCDC97, BICRA, SIPA1L3, CNOT4, SEMA6D, COA8, ABO, EHF, KDF1, SIGLEC1, GGT1, PIWIL3, L3MBTL3, SLC2A2, KLHDC7A, BPTF, BICC1, CYP2C18, ITGA1, SERPINA1, TOP1, PMFBP1, NR1H4, CAMK2G, TP53BP2, FCHO1, SSH1, FCRLA, FUT6, ADH1B, KRAS, CUX2, NEDD4L, EXOC3L4, RREB1, PKN2, FAM227B, ANXA3, FST, RHPN2, GUCD1, ZNF827, NECTIN2, FAF1, DHRS9, PTTG1IP, EFNA1, IFT80, TRIB1, CALD1, HNF4G, EVA1C, JOSD1, MLXIPL, POC1B-GALNT4, SEMA4B, RPL31, SLC39A8, DMTN, EPM2AIP1, TBX3, ABCC2, DLG5, GYS2, COLEC11, CYP7A1, ENAH, TP53INP1, HGFAC, DYNLRB2, CEPT1, SERTAD2, PRMT6, NFKBIB, EFNA5, SENP8, LRRC75B, ASAP3, DDRGK1, ATP8B1, ILRUN, SLC22A1, SBNO1, IQGAP2, STAG1, NBEAL2, CD276, PBRM1, KALRN, PPARG, DSCAM, RSPO3, FOXN2, ZNF747, GLIS3, C3, EPHA1, FGFR2, NAT2, ICAM1, PGAP6, SALL1, RORA, CYFIP2, CYP2W1, CYP26A1, FGF1, USP3, ARHGEF19, PALM3, COX6A1, TENM4, NFIB, PARD3, TM4SF4, CHEK2, SOX17, SLCO1B3, THADA, CENPW, IKZF3, FRAT2, COBLL1, PROX1

Column: 41467_2021_22338_MOESM3_ESM.xlsx-ST9-cross-trait-Unnamed_8
Caption: Supplementary Data
Genes (450): AKR1C4, FRAT2, CYP2C19, CDH6, CALCOCO2, ARHGAP10, MYCT1, ITPR2, CPS1, SLF2, PEPD, PPIF, ANXA3, PCYOX1, IRF5, ILRUN, MAST3, MFGE8, SENP7, NWD2, SPTBN1, ZMIZ2, FUT6, RPS6KA5, PALM3, ZNF366, GLI3, LIPC, UBASH3B, FCHO1, DSCAM, ZNF90, FCRLA, SERPINA1, LEPR, SEC16B, COA8, HGFAC, GSK3B, EHF, DYNLRB2, EPM2AIP1, ATF7IP, FRAT1, TLK1, ERN1, CTCFL, USP3, NLRP3, ARHGAP25, YAP1, NFIB, DPEP1, SRP14, DR1, PKD2L1, TRIM2, RBL2, GRIK5, LARP1B, BCL7B, TP53INP1, BICRA, ABCB1, SOX17, HNF1A, GOLGB1, SRRT, MAPK10, MGAT5, ZNF747, AKNA, UGT2B7, CDYL2, FGF1, EDEM1, PGAP3, DCAF12, AGBL2, FAF1, LY96, HSPA4, IL17REL, LCLAT1, TRIM5, FCGR2C, SNX5, NSUN5, CFL2, PKN2, UBE2E3, AAMP, TOR1B, GLIS3, TGIF1, ALPK2, CNOT1, GPR22, SLC39A8, APOE, NEDD4L, USP43, TBX3, JAK1, MLIP, NRSN1, WWP2, MMP9, NRBF2, KCNJ2, SS18L1, NFATC1, EFNA1, EDEM2, MAF, AHCY, IL32, CHEK2, GABARAP, ABCA6, THBS1, INSR, NDUFAF6, RORA, EPHA1, SULT2A1, TP53BP2, CAMK2G, RPS26, SSBP3, CREB3L2, PBRM1, SEMA4B, NAT2, CYP2A7, FTO, BICC1, EDEM3, TMC4, ENAH, GGT1, COX6A1, GPAM, PRUNE1, SLC1A3, ACVR1C, SMCO4, ANPEP, CCDC97, CATSPER2, SBNO1, ELF1, WBP1L, ADAMTS7, NBPF3, SKI, DLG5, MBOAT7, DNAJC13, IL6R, CYP2W1, DMRTA2, ADH1B, SEPTIN2, ACTG1, PELO, FHIP2A, COL4A1, TNPO1, AP3B1, SNN, SIPA1L3, U2SURP, SSH1, JMJD1C, FCHO2, MIEF1, FABP1, HNRNPD, CYP26A1, FAM227A, ADH4, PNKD, DEFB121, TMEM167B, IFITM2, STRA8, HCK, CUX2, NINJ1, MAFB, PIK3R1, MMP15, KDF1, ST3GAL4, ITGA1, CFH, MLH1, MFHAS1, POM121C, ALDOB, GDF15, PDS5B, CYP2C18, FAM227B, PGAP6, TMEM147, RORC, HPR, SIGLEC1, ASAP3, NR1H4, ASGR1, UGT2B15, NYNRIN, MAFF, B3GAT1, GUCD1, RIPOR2, NBEAL2, GPS2, HEMK2, KRAS, WDR81, MSL2, ZNF644, ZFP28, PPP2R3A, KLF12, GSDMA, APOH, B4GALNT3, C3, TENM4, L3MBTL3, SLC39A4, SOX7, TUBGCP4, DHRS9, PRMT6, ELOVL6, DNAJC12, MLXIPL, DDRGK1, SLC2A2, UBR1, EPB41L4B, TCP11, IQGAP2, CYP19A1, BPTF, CTAGE9, PARD3, SLC22A1, ZNF827, RREB1, ASGR2, CYP2A6, ADAMTS2, PTGES3, NOLC1, SP7, STAG1, TRAF7, ZDHHC18, ICAM1, EFHD1, METAP2, PTEN, NDRG4, HNF1B, BCAM, TGDS, LRRC75B, HNF4G, SACK1E, ABCA1, SLC33A1, GIP, ABO, MBNL1, GLIS2, KLHL17, FERRY3, CD276, DNAJB4, DTNBP1, HPN, PLEKHM1, KLRC2, RHPN2, WIPI1, ATG12, TMEM106B, KLHDC7A, ETV6, CLEC10A, OSGIN1, KALRN, TCTN2, TENM2, TNKS2, PGAP4, ADAMTSL1, PTCH1, SH2B3, RWDD2B, MSRA, TMPRSS2, PKN3, ONECUT2, RGS6, HSPA12B, SLC30A5, IFT80, STARD10, FST, AHNAK, PPP1R21, PMFBP1, TOP1, KLF10, NCOA2, ENTPD7, PANX1, EXOC3L4, SENP8, ATXN2, MYO1B, PPP1R37, CYP20A1, TM4SF4, GPRC5C, PTTG1IP, PIK3AP1, FOXN2, SOX6, USP35, TNFRSF11B, ATP8B1, CEPT1, TRIM41, PROX1, GYS2, ANO5, ZFPM1, MIMS1, BAIAP2L1, APOL3, ABCC2, ACACB, PEX10, TRIB1, SERTAD2, AQP9, S1PR2, CYFIP2, BRWD1, TMEM263, PIWIL3, TET2, CALD1, ITIH4, ATF1, SLC9B1, SHROOM3, EVA1C, RAB29, NIPSNAP2, SLCO1B3, EIF5A, DCBLD2, EFNA5, JOSD1, MTTP, DLX5, GATC, FAM47E, RPL31, ARHGEF19, CDK6, THADA, ALDH1L1, PPARA, ZNRF3, DENND2B, RALGAPA1, INPP5E, TM6SF2, E2F3, EBF1, GSS, KANSL1, FADS1, MAP4, COBLL1, IKZF3, FUT2, COG4, FBXL2, NFKBIB, SPTLC3, SLBP, MIA, CDC42, COLEC10, LITAF, PPARG, CCR9, REEP3, DMTN, POC1B-GALNT4, MOGAT2, FNBP1L, COLEC11, SALL1, SEM1, CENPW, GCKR, YKT6, GCC2, EYA2, TARS2, DNAJC16, LRBA, FGFR2, VEGFA, GPX4, SEMA6D, CYP7A1, RSPO3, ERLIN1, NECTIN2, CNKSR3, FRMD8, PNPLA3, CNOT4, GUSB, ETV5, MRPL4, SLC2A4, L2HGDH, WAC, PPL, NUP160, SLC12A5, DLG4, RASIP1, ABCG8, GSTM1

Column: 41467_2021_22338_MOESM3_ESM.xlsx-ST11-eQTL-Unnamed_2
Caption: Supplementary Data
Genes (20): LITAF, DDT, SPTLC3, CHEK2, ACTG1, SHROOM3, GSTT2B, PGAP3, FADS3, EFHD1, CD276, SLC2A11, DDTL, MIF, PALM3, PKN3, MICAL2, NYNRIN, MLIP, GAS6
